Source: Rummagene, which extracts columns of genes from supplementary tables. Genes are given as human symbols even where the study used another organism, and not in the table's order.

Genes (34): ALG6 MECP2 VPS13B CREBBP ARSH ALDH4A1 CACNA1A MBL2 KIAA0586 ARHGEF6 NTRK1 SLC9A6 CDKL5 MED12 ZMAT2 HSPD1 TMEM8B PSPH PRDX2 ORC1 ZNF81 FZD9 DSE OCRL ANK3 CASR FGF10 LHX5 L1CAM PLCG2 SGSH CC2D1A HUWE1 FLNA
Column: aml-23-073.nxml--Gene
Caption: The results of whole exome sequencing are presented in **Table 2**  Genomic and clinical data of patients with candidate pathogenic sequence variantsHUWE1OCRLPRDX2NTRK1FLNACDKL5CREBBPLHX5SLC9A6ARHGEF6PLCG2ALG6DSEKIAA0586TMEM8BCC2D1AZMAT2MECP2No candidate variantsCACNA1AHSPD1PSPHSGSHRAB-3GAP1FGF10CASRMBL2ALDH4A1FZD9VPS13BMED12ZNF81ORC1ARSHL1CAMANK3

Paper: PMC5088740
